Paper: PMC12274837
Gene lists read by software from the paper's tables and supplementary files (Rummagene). Names were converted to human gene symbols, whatever the organism studied; row order is not kept.

Column: BLOODA_ADV-2024-015560-mmc2.pdf-5-Primary_antibody
Genes (5): ACTB CTNNB1 FOXO1 SGK3 TUBB

Column: BLOODA_ADV-2024-015560-mmc6.xlsx-Kinome_Screen_Data-HGNC_Name
Genes (344): AAK1 ABL1 ABL2 AKT1 AKT2 AKT3 ALK AURKA AURKB AURKC AXL BCKDK BLK BMP2K BMX BRAF BRSK1 BRSK2 BTK BUB1 BUB1B CAMK1 CAMK1D CAMK1G CAMK2A CAMK2B CAMK2D CAMK2G CAMK4 CAMKK1 CAMKK2 CDC42BPA CDC42BPB CDC42BPG CDKL5 CHEK1 CHEK2 CHUK CILK1 CIT CLK1 CLK2 CLK3 CLK4 CSF1R CSK CSNK1A1 CSNK1A1L CSNK1D CSNK1E CSNK1G1 CSNK1G2 CSNK1G3 CSNK2A1 CSNK2A2 DAPK1 DAPK2 DAPK3 DCLK1 DCLK2 DDR1 DDR2 DMPK DSTYK DYRK1A DYRK1B DYRK2 DYRK3 DYRK4 EEF2K EGFR EIF2AK1 EIF2AK2 EIF2AK3 EIF2AK4 EPHA1 EPHA2 EPHA3 EPHA4 EPHA5 EPHA6 EPHA7 EPHA8 EPHB1 EPHB2 EPHB3 EPHB4 ERBB2 ERBB4 ERN1 ERN2 FAM20C FER FES FGFR1 FGFR2 FGFR3 FGFR4 FGR FLT1 FLT3 FLT4 FRK GAK GRK1 GRK2 GRK3 GRK4 GRK5 GRK6 GRK7 GSK3A GSK3B HCK HIPK1 HIPK2 HIPK3 HIPK4 HUNK IGF1R IKBKB IKBKE INSR INSRR IRAK1 IRAK4 ITK KDR KIT KSR1 KSR2 LATS1 LATS2 LCK LIMK1 LIMK2 LRRK2 LTK MAK MAP2K1 MAP2K2 MAP2K3 MAP2K4 MAP3K1 MAP3K10 MAP3K11 MAP3K12 MAP3K13 MAP3K14 MAP3K19 MAP3K2 MAP3K20 MAP3K21 MAP3K3 MAP3K5 MAP3K6 MAP3K7 MAP3K8 MAP3K9 MAP4K1 MAP4K2 MAP4K3 MAP4K4 MAP4K5 MAPK1 MAPK10 MAPK11 MAPK12 MAPK13 MAPK14 MAPK15 MAPK3 MAPK6 MAPK7 MAPK8 MAPK9 MAPKAPK2 MAPKAPK3 MAPKAPK5 MARK1 MARK2 MARK3 MARK4 MAST3 MASTL MATK MELK MERTK MET MINK1 MKNK1 MKNK2 MST1R MUSK MYLK MYLK2 MYLK3 MYLK4 MYO3A MYO3B NEK1 NEK10 NEK11 NEK2 NEK3 NEK4 NEK5 NEK6 NEK7 NEK8 NEK9 NIM1K NLK NTRK1 NTRK2 NTRK3 NUAK1 NUAK2 PAK1 PAK2 PAK3 PAK4 PAK5 PAK6 PASK PBK PDGFRA PDGFRB PDK1 PDK2 PDK3 PDK4 PDPK1 PHKG1 PHKG2 PIM1 PIM2 PIM3 PINK1 PKMYT1 PKN1 PKN2 PKN3 PLK1 PLK2 PLK3 PLK4 PNCK PRKACA PRKACB PRKACG PRKCA PRKCB PRKCD PRKCE PRKCG PRKCH PRKCI PRKCQ PRKCZ PRKD1 PRKD2 PRKD3 PRKDC PRKG1 PRKG2 PRKX PTK2 PTK2B PTK6 RET RIPK1 RIPK2 RIPK3 RIPK4 ROCK1 ROCK2 ROS1 RPS6KA1 RPS6KA2 RPS6KA3 RPS6KA4 RPS6KA5 RPS6KA6 RPS6KB1 RPS6KB2 SBK1 SGK1 SGK2 SGK3 SIK1 SIK2 SIK3 SLK SNRK SRC SRMS SRPK1 SRPK2 SRPK3 STK10 STK11 STK16 STK17A STK17B STK24 STK25 STK26 STK3 STK33 STK38 STK38L STK4 SYK TAOK1 TAOK2 TAOK3 TBK1 TEC TEK TESK2 TLK1 TLK2 TNIK TNK1 TNK2 TRPM7 TSSK1B TSSK2 TSSK3 TSSK6 TTBK1 TTBK2 TTK TXK TYRO3 ULK1 ULK2 ULK3 VRK1 VRK2 WEE1 YES1 ZAP70

Column: BLOODA_ADV-2024-015560-mmc6.xlsx-Kinome_Screen_Data-Manning_Name
Genes (278): AAK1 ABL1 AKT1 AKT2 AKT3 ALK AURKB AURKC AXL BCKDK BLK BMP2K BMX BRAF BRSK1 BRSK2 BTK BUB1 BUB1B CDC42BPG CDC7 CDK12 CDK14 CDK15 CDK16 CDK17 CDK18 CDK2 CDK3 CDK4 CDK5 CDK6 CDK7 CDK9 CDKL5 CHEK1 CHEK2 CILK1 CIT CLK1 CLK2 CLK3 CLK4 CSF1R CSK CSNK1A1 CSNK1G2 DAPK1 DAPK2 DAPK3 DCLK1 DCLK2 DDR1 DDR2 DYRK1A DYRK1B DYRK2 DYRK3 DYRK4 EGFR EIF2AK1 EIF2AK2 EIF2AK3 EIF2AK4 ERN1 FER FES FGFR1 FGFR2 FGFR3 FGFR4 FGR FLT1 FLT3 FLT4 FRK FYN GAK GCK GRK1 GRK2 GRK3 GRK4 GRK5 GRK6 GSK3A GSK3B HCK HIPK1 HIPK2 HIPK3 HIPK4 HUNK IGF1R INSR INSRR IRAK1 IRAK4 ITK JAK1 JAK2 JAK3 KDR KIT KSR1 KSR2 LATS1 LATS2 LCK LIMK1 LIMK2 LRRK2 LTK LYN MAK MAP2K1 MAP2K2 MAP2K3 MAP2K4 MAP3K1 MAP3K10 MAP3K11 MAP3K13 MAP3K19 MAP3K2 MAP3K20 MAP3K21 MAP3K3 MAP3K5 MAP3K6 MAP3K9 MAP4K1 MAP4K5 MAPK10 MAPK8 MAPK9 MAPKAPK2 MAPKAPK3 MAPKAPK5 MARK1 MARK2 MARK3 MARK4 MAST3 MASTL MATK MELK MERTK MET MKNK1 MKNK2 MST1 MST1R MUSK MYLK MYLK2 MYLK3 MYLK4 MYO3A MYO3B MYT1 NEK1 NEK10 NEK11 NEK2 NEK3 NEK4 NEK5 NEK6 NEK7 NEK8 NEK9 NIM1K NLK NTRK1 NTRK2 NTRK3 PAK1 PAK2 PAK3 PAK4 PAK5 PAK6 PASK PBK PDK1 PDK2 PIM1 PIM2 PIM3 PINK1 PKD1 PKD2 PKN1 PKN2 PKN3 PLK1 PLK2 PLK3 PLK4 PNCK PRKAA1 PRKAA2 PRKACG PRKDC PRKG1 PRKG2 PRKX PTK2 PTK2B PTK6 RAF1 RET RIPK1 RIPK2 RIPK3 RIPK4 ROCK1 ROCK2 ROS1 RPS6KA1 RPS6KA2 RPS6KA3 RPS6KA4 RPS6KA5 RPS6KA6 RPS6KB2 SBK1 SGK1 SGK2 SGK3 SIK2 SIK3 SLK SNRK SRC SRM SRPK1 SRPK2 SRPK3 STK10 STK11 STK17A STK17B STK24 STK25 STK26 STK3 STK33 STK38L SYK TAOK2 TBK1 TEC TEK TESK2 TLK1 TLK2 TNK1 TNK2 TRPM7 TSSK1B TSSK2 TSSK3 TSSK6 TTBK1 TTBK2 TTK TXK TYK2 TYRO3 ULK1 ULK2 ULK3 VRK1 VRK2 WEE1 ZAP70

Column: BLOODA_ADV-2024-015560-mmc6.xlsx-Kinome_Screen_Data-Kinome_Tree_Name_Coral_Name
Genes (281): AAK1 ABL1 ABL2 AKT1 AKT2 AKT3 ALK AURKB AURKC AXL BCKDK BLK BMP2K BMX BRAF BRSK1 BRSK2 BTK BUB1 BUB1B CDC42BPG CDC7 CDK12 CDK14 CDK15 CDK16 CDK17 CDK18 CDK2 CDK3 CDK4 CDK5 CDK6 CDK7 CDK9 CDKL5 CHEK1 CHEK2 CILK1 CIT CLK1 CLK2 CLK3 CLK4 CSF1R CSK CSNK1A1 CSNK1G2 DAPK1 DAPK2 DAPK3 DCLK1 DCLK2 DDR1 DDR2 DYRK1A DYRK1B DYRK2 DYRK3 DYRK4 EGFR EIF2AK1 EIF2AK2 EIF2AK3 EIF2AK4 ERN1 FER FES FGFR1 FGFR2 FGFR3 FGFR4 FGR FLT1 FLT3 FLT4 FRK FYN GAK GCK GRK1 GRK2 GRK3 GRK4 GRK5 GRK6 GSK3A GSK3B HCK HIPK1 HIPK2 HIPK3 HIPK4 HUNK IGF1R INSR INSRR IRAK1 IRAK4 ITK JAK1 JAK2 JAK3 KDR KIT KSR1 KSR2 LATS1 LATS2 LCK LIMK1 LIMK2 LRRK2 LTK LYN MAK MAP2K1 MAP2K2 MAP2K3 MAP2K4 MAP3K1 MAP3K10 MAP3K11 MAP3K13 MAP3K19 MAP3K2 MAP3K20 MAP3K21 MAP3K3 MAP3K5 MAP3K6 MAP3K7 MAP3K9 MAP4K1 MAP4K4 MAP4K5 MAPK10 MAPK8 MAPK9 MAPKAPK2 MAPKAPK3 MAPKAPK5 MARK1 MARK2 MARK3 MARK4 MAST3 MASTL MATK MELK MERTK MET MINK1 MKNK1 MKNK2 MST1 MST1R MTOR MUSK MYLK MYLK2 MYLK3 MYLK4 MYO3A MYO3B MYT1 NEK1 NEK10 NEK11 NEK2 NEK3 NEK4 NEK5 NEK6 NEK7 NEK8 NEK9 NIM1K NLK NTRK1 NTRK2 NTRK3 PAK1 PAK2 PAK3 PAK4 PAK5 PAK6 PASK PBK PDK1 PIM1 PIM2 PIM3 PINK1 PKD1 PKD2 PKN1 PKN2 PKN3 PLK1 PLK2 PLK3 PLK4 PNCK PRKAA1 PRKAA2 PRKACG PRKDC PRKG1 PRKG2 PRKX PTK2 PTK2B PTK6 RAF1 RET RIPK1 RIPK2 RIPK3 RIPK4 ROCK1 ROCK2 ROS1 RPS6KA1 RPS6KA2 RPS6KA3 RPS6KA4 RPS6KA5 RPS6KA6 RPS6KB2 SBK1 SGK1 SGK2 SGK3 SIK2 SIK3 SLK SNRK SRC SRM SRPK1 SRPK2 SRPK3 STK10 STK11 STK17A STK17B STK24 STK25 STK26 STK3 STK33 STK38L SYK TAOK2 TBK1 TEC TEK TESK2 TLK1 TLK2 TNIK TNK1 TNK2 TSSK1B TSSK2 TSSK3 TSSK6 TTBK1 TTBK2 TTK TXK TYK2 TYRO3 ULK1 ULK2 ULK3 VRK1 VRK2 ZAP70

Column: BLOODA_ADV-2024-015560-mmc6.xlsx-Kinome_Screen_Data-AQT_Common_Name
Genes (312): AAK1 ABL1 ABL2 AKT1 AKT2 AKT3 ALK AURKA AXL BCKDK BLK BMP2K BMX BRAF BRSK1 BRSK2 BTK BUB1 BUB1B CAMK1D CAMK1G CAMK2A CAMK2B CAMK2D CAMK2G CAMK4 CAMKK1 CAMKK2 CDC42BPA CDC42BPB CDC42BPG CDC7 CDK14 CDK16 CDK17 CDK18 CDK7 CDKL5 CHEK1 CHEK2 CHUK CILK1 CIT CLK1 CLK2 CLK3 CLK4 CSK CSNK2A1 CSNK2A2 DAPK1 DAPK2 DAPK3 DDR1 DDR2 DSTYK DYRK1A DYRK1B DYRK2 DYRK3 DYRK4 EEF2K EGFR EIF2AK1 EIF2AK2 EIF2AK3 EIF2AK4 EPHA1 EPHA2 EPHA3 EPHA4 EPHA5 EPHA6 EPHA7 EPHA8 EPHB1 EPHB2 EPHB3 EPHB4 ERBB2 ERBB4 ERN1 ERN2 FAM20C FER FES FGFR1 FGFR2 FGFR3 FGFR4 FGR FLT1 FLT3 FLT4 FRK GAK GCK GRK1 GRK2 GRK3 GRK4 GRK5 GRK6 GRK7 GSK3A GSK3B HASPIN HCK HIPK1 HIPK2 HIPK3 HIPK4 HUNK IGF1R IKBKB IKBKE INSR INSRR IRAK1 IRAK4 ITK KDR KIT KSR1 KSR2 LATS1 LATS2 LCK LIMK1 LIMK2 LRRK2 LTK MAK MAP2K1 MAP2K2 MAP2K3 MAP3K1 MAP3K10 MAP3K11 MAP3K12 MAP3K13 MAP3K14 MAP3K19 MAP3K2 MAP3K20 MAP3K21 MAP3K3 MAP3K5 MAP3K6 MAP3K7 MAP3K8 MAP3K9 MAP4K1 MAP4K4 MAP4K5 MAPK1 MAPK10 MAPK11 MAPK15 MAPK3 MAPK7 MAPK8 MAPK9 MAPKAPK5 MARK1 MARK2 MARK3 MARK4 MAST3 MASTL MATK MELK MERTK MET MINK1 MKNK1 MKNK2 MST1 MST1R MUSK MYLK2 MYLK3 MYLK4 MYO3A MYO3B MYT1 NEK1 NEK10 NEK11 NEK2 NEK3 NEK4 NEK5 NEK6 NEK7 NEK8 NEK9 NIM1K NLK NTRK1 NTRK2 NTRK3 NUAK1 NUAK2 PAK1 PAK2 PAK3 PAK4 PAK5 PAK6 PASK PBK PDGFRA PDGFRB PDK1 PDK2 PGK2 PHKG1 PHKG2 PIM1 PIM2 PIM3 PKD1 PKD2 PKN1 PKN2 PKN3 PLK1 PLK2 PLK3 PLK4 PRKACA PRKACB PRKCA PRKCD PRKCE PRKCG PRKCI PRKX PTK2 PTK2B PTK6 RAF1 RET RIPK1 RIPK2 RIPK3 RIPK4 ROCK1 ROCK2 ROS1 RPS6KA1 RPS6KA2 RPS6KA3 RPS6KA4 RPS6KA5 RPS6KA6 SBK1 SGK1 SGK2 SGK3 SIK1 SIK2 SIK3 SLK SNRK SRC SRM SRPK1 SRPK2 SRPK3 STK10 STK11 STK16 STK17A STK17B STK24 STK25 STK26 STK3 STK33 STK38L SYK TAOK1 TAOK2 TAOK3 TBK1 TEC TEK TESK2 TLK1 TLK2 TNIK TNK1 TNK2 TRPM7 TSSK1B TSSK2 TSSK3 TSSK6 TTBK1 TTBK2 TTK TXK TYRO3 ULK1 ULK2 ULK3 VRK1 VRK2 WEE1 ZAP70
